Gene lists read by software from the paper's tables and supplementary files (Rummagene). Names were converted to human gene symbols, whatever the organism studied; row order is not kept.

Genes (8): IGF2BP2, METTL14, FTO, HNRNPA2B1, IGF2BP1, WTAP, METTL3, ALKBH5
Column: jir-18-6749.nxml-Table_2-Types

Paper: PMC12126110
